Paper: PMC11555472
Gene lists read by software from the paper's tables and supplementary files (Rummagene). Names were converted to human gene symbols, whatever the organism studied; row order is not kept.

Column: RA-014-D4RA06290F.nxml--CA_type
Genes (12): CA1, CA12, CA13, CA14, CA2, CA3, CA4, CA5A, CA5B, CA6, CA7, CA9
